Paper: PMC10951516
Gene lists read by software from the paper's tables and supplementary files (Rummagene). Names were converted to human gene symbols, whatever the organism studied; row order is not kept.

Column: main.nxml-Table_3-Specific-antigen
Genes (5): TNFRSF17, CD22, ERBB2, TACSTD2, CD33
